Paper: PMC11150407 (part 30 of 37)
Gene lists read by software from the paper's tables and supplementary files (Rummagene). Names were converted to human gene symbols, whatever the organism studied; row order is not kept.

Column: 41467_2024_48953_MOESM6_ESM.xlsx-Table_S3-5-Unnamed_107
Genes (132): ACADM, ACP3, ACTA2, ADCYAP1, ADRA1B, AIFM1, AP2B1, ATP2A3, ATP5F1D, BBC3, BCL2, BEX3, CAMK2B, CAP2, CASP10, CCL13, CCL16, CCL4, CDKN1A, CFL2, CHSY3, CLDN7, CLDN9, COX5A, CSNK1G3, CXCL2, CYP26A1, DGAT2, DGKG, DOLPP1, EIF4E3, ENOPH1, F11, F3, FCER1G, FMO1, GJC1, GJC2, GLRA1, GNAI3, H2AC20, H2BC1, H3C15, HLA-DQA2, HNRNPH1, HSD11B2, ITPR2, ITPR3, JAK3, KCNJ10, KCNQ3, LILRA1, LIMK2, MAP4K3, MAPK3, MAPK6, MAPK7, MAS1, MBOAT4, MCM3, MDH1, MED12, MED18, MEF2C, MLYCD, MTMR14, MTNR1A, NDUFA9, NPHS1, NUP43, OR10G8, OR2M7, OR2T6, OSM, P2RY10, P2RY2, PAK1, PDE4A, PDE4B, PHLPP1, PIK3R3, PLCB1, POLR2A, PPP2R1B, PSMA3, PSMA5, PSMB3, PTPN6, PYGM, RAC1, RAC2, RARA, RHOU, RNASEL, RPL10A, RPL9, RPLP0, RPN1, RPS6KA2, RPS6KA3, RPTOR, SHH, SLC29A4, SLC39A14, SMPD1, SNRPA, SPCS1, SPSB1, SPSB2, SRC, STAMBP, STAT1, STAT3, STIM1, SYK, TAOK3, TCIRG1, TIAM2, TLR3, TMED7, TPK1, TRIB1, TRPC6, TUBA4A, UBA52, UBE2E3, UBE2Q1, UFD1, WNT7B, WNT8A, WWP1, XAB2

Column: 41467_2024_48953_MOESM6_ESM.xlsx-Table_S3-5-Unnamed_108
Genes (133): ACTA1, ADAM17, ADRA1A, AGPAT5, ALG14, AP4E1, APLNR, ATM, ATP2A2, ATP5PF, BDKRB2, BRPF3, BTG1, C1R, CASP8, CCND2, CDK5R1, CDKN1B, CEBPB, CHMP4A, CHRM1, CHUK, CKM, CLDN6, CLDN9, CNGA1, COL4A1, COXFA4, CSGALNACT2, CSNK1G2, CXCL2, CYP27C1, CYP4B1, DBF4, DEFB119, DLC1, DOCK1, DYNC1I1, EIF4E2, ENOPH1, F2, FAS, FOS, GABBR2, GABRR3, GAL, GLRA2, GPR55, GPR6, H3C14, HEXB, HEYL, HNRNPH2, HRAS, IFNA7, IFNGR1, IKBKG, IL21, IRAK1, ITGAX, ITPR3, JMJD7-PLA2G4B, KCNJ3, KIDINS220, LIF, LIFR, LRIG1, MAP2K2, MAP4K1, MAPK3, MAPK7, MAPK9, MC5R, MED15, MTOR, MYH14, MYLK2, NCKAP1, NDUFA12, NDUFA8, NUP58, OR13C8, OR2M5, OR2M7, OXT, PDE4A, PDPK1, PIGP, PIK3CD, PIK3CG, PIK3R2, PLA2G7, PLCB2, PLIN1, POLR2B, PPARA, PPIA, PPP3CA, PSMA1, PSMA2, PSMA4, PSMA8, PSMB4, PTHLH, PTK2B, PTPA, PTPN3, RAB13, RPL36A, RPN2, RPS6KA2, RPS6KA3, SAR1B, SIN3B, SLC25A6, SMG8, SNRNP40, SNX5, SOCS1, SRC, SRSF3, STAB2, STAT1, SUPT16H, SUPT4H1, SYNGR3, TNFAIP3, UBE2E1, UBE4A, WEE1, WWP1, YTHDF2, ZNF479

Column: 41467_2024_48953_MOESM6_ESM.xlsx-Table_S3-5-Unnamed_109
Genes (131): ACACA, ADRB1, AGT, ALG13, AMD1, APPL1, ARHGEF6, ARRB2, ATP5F1B, ATP6V1G2, ATRNL1, AXIN1, BNIP3, CCL13, CCL2, CCND1, CD3G, CDKN1A, CLDN23, CLDN5, CLDN8, CSNK2A1, CXCL1, DBT, DCTN3, DEFB118, DGCR8, DGKE, DIO1, DYNLL1, ELOVL5, F10, F2RL1, F3, FADS2, FGF21, FMO2, G6PC1, GABRA1, GABRR2, GJC1, GLRA3, GTF3C1, H4C16, HDAC1, HLA-DQA1, HLA-DQB2, IFNA2, IFNA7, ITGAL, ITGB3, ITPR1, JAK1, KIF26A, KIR3DL1, KIT, KLF4, LDHA, LIG1, LPCAT2, MAPK1, MAPK4, MAPK6, MAPK8, MAS1, MED14, MYLK3, NAT10, NDST4, NDUFA13, NDUFA3, NDUFB1, NF1, NFIB, NGF, NRP1, NUP35, NUP42, OPRL1, OR2M4, OR2M5, OR51T1, PDE4D, PDPK1, PELI2, PF4, PIGO, PIK3CG, PIK3R4, POLD1, POLR2C, POMC, PPP2CA, PPP3CB, PRPF31, PRPS1L1, PSMA2, PSMA3, PSMA5, PSMB1, PSMB7, PTPN4, PTPN9, QSOX1, RICTOR, RNASE1, RPL7, RPL7A, RPN1, RPS15A, RPS27L, RPS6KA2, SEMA6A, SGSH, SIN3A, SLC25A6, SLC29A3, SMG9, SP1, SRSF4, STAM2, STAT1, STAT3, SYK, TAOK1, TMED7-TICAM2, TRIP10, UBE4A, UBQLN1, XIAP, ZNF599

Column: 41467_2024_48953_MOESM6_ESM.xlsx-Table_S3-5-Unnamed_110
Genes (128): ACIN1, ADRB2, ALG12, AP2B1, ARHGAP11B, ARHGEF7, ASAP2, ATP2A1, ATP5PO, ATP6V0E1, ATP6V1G1, ATR, BAK1, CASP1, CASP9, CCL11, CCL19, CCNE2, CD3E, CD47, CDKN1A, CDKN1B, CDKN2D, CFL1, CHL1, CHSY1, CLDN22, CLDN4, CLN5, CXCL1, CXCL10, CXCR4, CYP11B2, DGKD, ELOVL6, EP300, F12, F2RL2, FADS1, FMO3, FSTL1, FURIN, GABBR1, GABRR1, GPT2, HCLS1, HNRNPH1, HRAS, HS3ST1, HSP90AB1, IFNA1, IFNA2, IFNGR2, IGL, IL6, JAK2, KIR3DL2, LAMTOR3, LIG4, LPCAT1, LY96, MAPK3, MC5R, MED13, MTOR, NCK1, NDUFA10, NDUFA2, NFIB, NRIP1, NUF2, OR2M3, OR2T5, PCF11, PDE10A, PDE4B, PELI1, PHKG2, PIK3R2, PJA1, PKLR, PLA2G1B, PLCB4, PLIN1, PPP3CA, PPP3CC, PSMA1, PSMB1, PSMB8, PTPN6, PTPN7, RAC1, RGS19, ROBO3, RPL36A, RPL8, RPLP2, RPS27A, RPS6KA5, RPS6KB2, RRM2, SCG3, SDC4, SEH1L, SEL1L, SETD7, SLC25A5, SLC28A1, SMG6, SNRPA1, SNRPF, SNX2, SPCS3, SPSB1, SPTAN1, SRF, STAT1, SYK, TMF1, TNR, TRPC7, TSC2, UBA52, UBE2E2, VPS45, ZDHHC17, ZNF114, ZNF41

Column: 41467_2024_48953_MOESM6_ESM.xlsx-Table_S3-5-Unnamed_111
Genes (127): AAAS, ADAM17, ADRA1D, AKR1B1, ALG11, AP4M1, ARHGAP11A, ASAP3, ATP5PD, ATP6V1G2, ATP6V1G3, BCAR1, BID, BMPR1A, CCL18, CD3D, CDKN1C, CHUK, CLDN20, COL4A2, CSGALNACT1, CSK, CSNK2A1, CTF1, CXCL11, CXCL3, CYP11B1, CYP4A22, CYP8B1, DEFB116, DGAT1, DIO2, DLC1, DSCAML1, DYNLL2, ERBB3, F2RL1, F2RL3, FADD, FBXO5, FLNA, FOS, FPR3, FURIN, GPR68, GTF2F1, GUSB, GZMB, HDAC9, HMGB1, HMGB3, HNF4A, IFNA6, IKBKB, IKBKG, IL6ST, ITGB3BP, ITPR1, KCNJ12, KMT5A, LLGL1, MAPK1, MC5R, MED10, MED12, MYO6, N4BP2L2, NCAM1, NCK2, NDUFA1, NDUFA11, NEDD4, NFASC, NFYA, NRP2, NUP37, OBSCN, ODC1, OR2M2, OR2M4, OR2T4, PAK5, PANX1, PDE10A, PHKG1, PKLR, POLD2, POLR2D, PPP2CA, PPP3CB, PSMA3, PSMB2, PSMB5, PTAFR, PTEN, RAF1, RANBP2, RBMX, RGS18, RPN2, SCN3B, SEC61G, SIPA1, SLC17A6, SLC20A2, SLC2A14, SMG7, SMPD4, SNAPC2, SNRPA1, SPCS2, SPRY2, SRPRA, SRSF5, STAT1, STAT2, SULF1, TGFBR1, TIMP4, TKT, TRPC4, TUBA4A, UBE2E3, UBE2V1, UCKL1, YWHAG, ZNF235

Column: 41467_2024_48953_MOESM6_ESM.xlsx-Table_S3-5-Unnamed_112
Genes (122): ACAP1, ADCYAP1, ADRB3, AKR1B10, ANKRD6, ARHGDIA, ATP6V0E1, ATP6V0E2, BMPR2, CANX, CCL11, CCNE1, CDC45, CDKN1A, CDKN2A, CHRM4, CHRM5, CLDN9, CLN3, CLTCL1, CRB3, CTSH, CTSS, CX3CL1, CXCL12, CXCL3, CXCR4, CYP2W1, DGKH, DIO3, DNAJB2, EDNRA, ETFA, F2RL2, FGF20, FOS, FOSB, G0S2, G6PD, GCNT1, GDI2, GHRH, GINS2, GRK2, GSN, GTF2F2, HDAC2, HDAC7, HLA-DPB1, HRAS, HRH2, IFNA4, IFNA5, IL4I1, ITCH, KCNJ9, KIR3DL1, KRAS, MADCAM1, MAGEH1, MAP2K1, MAPK1, MAPK4, MAPK7, MAPKAPK2, MBD2, MCL1, MED15, MT-ND4L, MTOR, MUC3A, MYO6, NCAN, NELFCD, NFIL3, NUP42, NUP58, OR2M3, OR2T3, OR4Q3, PAK5, PIK3CD, PLCB3, POLR2E, PPARG, PPP3CA, PSMA2, PSMB2, PTEN, PTGER1, PTGS2, RBMX, RGS11, RICTOR, RNASE2, RPL35A, RPS4X, RRM1, SEC61B, SH3RF2, SLC17A7, SLC43A1, SMPD3, SNAPC3, SNRPG, SOS1, SPCS1, SPSB4, STAM2, STAT3, STIM1, TGFA, TGFBR2, THBS1, UBA7, UBE2V2, UBE4B, UCP2, UGT1A9, UQCRQ, YWHAE, ZNF234

Column: 41467_2024_48953_MOESM6_ESM.xlsx-Table_S3-5-Unnamed_113
Genes (123): ADAR, ADRA1B, ADSL, ALG10, AMY1A, AP1G1, AP1M1, APC2, AREG, ARPC1A, ASPNAT, ATP5F1D, ATP5F1E, ATP6V1G3, BID, CAMK2G, CD180, CDC42, CHRM2, CHUK, CLDN8, COX6B1, CRAT, CRH, CTDSP2, CTNNA2, CTSD, CX3CL1, CXCL6, DGKB, DNAJB1, EGFR, ELOVL3, ETFB, F2RL3, FADS1, FAH, FHL1, FLNB, GABRA6, GDI1, GINS1, GNA11, GTF2I, HDAC3, HDAC8, IFNA8, IKBKB, IL1RAP, IRAK2, ITGAV, ITGB1, KIDINS220, KIR3DL2, LIN37, LLGL2, MAP3K1, MAPK3, MAPKAPK3, MED14, MTNR1B, NDUFA7, NR1H3, NUP107, OR2M2, OR2T2, OR4Q2, PAK4, PELI3, PF4, PKLR, PLCB1, PLG, PLP2, POLD3, POLR2F, POMC, PPP3CB, PPP3CC, PRKACG, PSMA3, PSMA6, PSMB6, PTGER2, PTPN5, RAB11B, RBX1, RGS10, RICTOR, RIPK2, RIT2, RPA4, RPL18A, RPL23A, RPLP1, RPS6KA4, RRAS, SCRG1, SF3A1, SLC17A8, SLC25A28, SLC43A2, SNAPC4, SORBS1, SPRED1, SPTLC1, SRSF6, SSR1, TGFBR3, THBS1, TIMP1, TNFRSF13C, TRIP12, TRPC5, UBA52, USP38, VEGFD, WASL, WWP2, XIAP, YWHAB, ZNF227, ZNF597

Column: 41467_2024_48953_MOESM6_ESM.xlsx-Table_S3-5-Unnamed_114
Genes (122): ADRA1A, AGL, AGRN, ALDH4A1, ALMS1, AP2A2, APH1A, ARG2, ARHGDIG, ASAP1, ATP6V0E2, ATXN3, AVP, BUB1, CBL, CCL8, COL4A4, COX5B, COX6B2, CPT2, CSK, CSNK2A2, CXCL13, CXCL5, CXCL6, CXCR3, DDIT3, DEFB115, DEPTOR, DGKA, DGKG, EIF4A3, ELOVL4, F2RL2, FAS, FLNC, FOS, FOXO3, GABRA5, GNA12, GPRC6A, GSK3A, H2BC9, HDAC1, HLA-DPB1, HRH1, HS3ST3A1, HSPB1, HYAL1, IFNA7, IL26, ITPR2, KIT, KLF5, KPNB1, LFNG, LIG1, MAPK6, MAPK9, MAT1A, MUC3B, MYH10, NDUFA6, NUCB2, NUP188, NUP37, OR13C9, OR4Q3, PDE4D, PDE6D, PGRMC1, PIDD1, PIGQ, PLIN2, POLR2A, POLR2G, PPARA, PPIA, PPP2R2B, PPP3CC, PRKAR2B, PSMA1, PSMA7, PSMB3, PTGER1, PTGER3, PTGS2, PTK2B, PTPN6, RAC3, RELA, RGS13, RGS14, RPS6KB1, RPS6KB2, SARM1, SEC11A, SHC3, SLC17A5, SLC18A2, SLC20A1, SNAPC5, SNX9, SOCS3, SPTLC2, SQSTM1, SRC, SRSF7, SSR2, SYVN1, THBS3, TIMP2, TJP3, TRIB3, TRPC3, UBE2Q2, UBE2V1, UQCRFS1, ZAP70, ZEB1, ZNF226, ZNF233

Column: 41467_2024_48953_MOESM6_ESM.xlsx-Table_S3-5-Unnamed_115
Genes (120): ADM, AKAP13, ALDH1A1, AMY1B, AP2A1, APBA2, ARF6, ATP5MC1, BMP4, CAPN1, CASP3, CBL, CD177, CD226, CD40LG, CD81, CENPA, CRB3, CSNK2A1, CTLA4, CTNNA1, CXCL16, DCK, DEDD, DEFB114, DGKE, DLK1, DPM1, EIF4H, ELMO1, ELOVL7, ERBB4, ERLEC1, FOSB, FOXO1, FURIN, FYN, GINS4, GNA13, GNGT2, GOPC, GPR65, GRP, HSD11B2, HSPA8, IFNA2, IFNGR2, IKBKB, IRAK3, ISY1, ITPR1, KCNG2, KDELR3, LAMA3, LCK, LDLR, LFNG, LRIG3, MAPK1, MAPK8, MBD1, MED11, MED27, MLN, MTNR1A, NAA20, NAGLU, NAMPT, NDUFA5, NELFCD, NUP188, NUP35, NUP58, NUP62, OR2T1, OR4Q2, PAK3, PELI2, PKP1, POFUT1, POLR2B, POLR2H, PPARG, PPP3CB, PSAT1, PSMA4, PSMB4, PTAFR, PTGER2, PTPN3, RAC1, RAF1, RAMP1, RGS12, RIT1, RPS27A, RPS6KA6, SERPINB5, SHC4, SLC18A3, SLC39A1, SOCS1, SOD2, SPSB2, SPTLC3, SRC, SREK1, STK17A, STK17B, THBS2, TNFRSF13B, TRADD, TUBA1A, TUBB4B, UBA52, UBE2E1, UBE2V2, UQCRHL, ZNF468, ZNF596

Column: 41467_2024_48953_MOESM6_ESM.xlsx-Table_S3-5-Unnamed_116
Genes (121): AP1M2, AP2A1, APRT, ARHGDIA, B3GAT3, BAAT, BRCA1, CAMP, CANX, CAPN2, CASP8, CCKAR, CCL7, CCNT2, CD40LG, CD48, CD80, CDKN1B, CLEC2B, CNPY3, COL4A6, COX4I1, COXFA4, CRK, CTNNB1, CTSL, CXCL5, CYP26C1, CYP2E1, DDX23, DGKD, DGKH, DLAT, DPM2, EGFR, EIF4E, GABRA4, GJC2, GM2A, GNAI1, GNGT1, HDAC1, HDAC2, HDGF, HEY2, HRAS, IAPP, ICOS, IFNA1, IKBKB, ITCH, ITPR3, IVL, KLF7, MAPK3, MAPK4, MAPK8, MAPK9, MED10, MLH1, MYRF, NDUFAB1, NFKB1, NNMT, NOS2, NRAS, NUP107, NUP43, ODC1, OR14A16, OR2L13, OTC, PAK6, PDE5A, PDE6C, PDLIM4, PELI1, PGAM1, PHLPP1, PIGX, PIK3CG, POLE2, POLR2C, POLR2I, PPP1R13L, PRKAR2A, PSMA4, PSMA5, PSMB1, PSMB8, PTGER3, PTGER4, PTPN4, RAC1, RAMP1, RAMP2, RBL1, RELA, RICTOR, RNF123, RPS27A, S1PR2, SEC61G, SGCG, SHC1, SLC16A1, SLC32A1, SLC8A1, SMAD3, SMPD2, SNAPC1, SNRPE, SOD2, SPRY2, SRC, THBS4, TRIP10, TUBA1A, TUBB4A, WNT7A, ZNF112

Column: 41467_2024_48953_MOESM6_ESM.xlsx-Table_S3-5-Unnamed_117
Genes (116): ADORA3, ARHGDIA, ARHGDIB, ATP5F1B, B3GAT2, BRCA2, BUB1B, CA2, CANX, CCL5, CDKN1A, CDKN1B, CHRND, CHUK, COXFA4L2, CRK, CSF3R, CTNNB1, CYBRD1, CYP21A2, DDB2, DDX23, DEFB113, DLST, DPM3, EIF4E, EP300, FGF23, FIG4, FOXO1, GAD2, GAL3ST1, GET4, GHRL, GNAI2, GNGT1, GPR55, GPRC6A, GRK1, GRK2, H2BC3, HEY1, HLA-DPA1, HLA-DPB1, HSD11B1, IDH3A, IFNA1, IL24, IL2RA, ITGA2B, ITGB2, ITGB4, ITGB7, JAK2, KCNJ15, KLF6, KLF7, KNG1, KRAS, LAPTM4B, LTB4R2, MAFA, MAPK1, MAPK8, MAPRE2, MCM8, ME1, MLST8, NDUFA3, NFYB, ODC1, OR4X2, OXT, PDE6B, PIGW, PKM, PLG, POFUT1, POLR2D, POLR2J, PPARD, PRDM4, PRKAG2, PROKR1, PSMA2, PSMA8, PSMB2, PTAFR, PTH, PYGB, RAC2, RNMT, ROCK1, RPS15A, RPS6KA1, SEC61B, SERPINB1, SFTPA1, SHC2, SLC8A2, SMAD2, SMPD1, SNRPB, SP1, SPP1, TBP, TBXA2R, TPD52, U2AF2, UBA52, UBE2Q1, VEGFD, WNT7B, ZNF212, ZNF225, ZNF595

Column: 41467_2024_48953_MOESM6_ESM.xlsx-Table_S3-5-Unnamed_118
Genes (116): ADIPOQ, ADM2, AKAP13, ANGPTL1, ANKRD1, AP1S3, AP3S1, ARHGDIB, ARRB1, ATP11C, B3GAT1, BRS3, BUB3, CACYBP, CCL4, CCNT1, CD44, CDKN1A, CENPC, CTNNA3, CTSK, DDB1, DEFB112, DGKB, DGKG, DNAI1, EPO, ERBB2, F2R, FGF22, FH, FLNB, FOS, FOXO4, GAL3ST2, GJC1, GLRA1, GPAT2, GPR45, H3C13, HAAO, HADHB, HBEGF, HDAC1, HDAC2, HEY2, HLA-DPB1, IDH3B, IFNA4, IFNA6, IFNB1, IKBKG, IL1RAP, ILK, INS, IP6K2, ITGB1, ITPR1, KCNJ16, KRAS, LMAN1, MAP2, MAPK3, MAPK7, MAPK9, MED29, NDUFA2, NFYC, NPAS2, NRAS, OR2T8, OR4X1, PAK4, PDE10A, PICK1, PIK3R2, PLCB2, PLPP1, POLE3, POLR2E, POLR2K, PPP3CC, PRKAG2, PROKR2, PSMA5, PSMB7, PTEN, PTGER2, RAP1A, RNGTT, ROBO1, RPS27A, RPS6KB2, S1PR1, SEC24D, SFTPA2, SLC25A6, SLC8A3, SORT1, SRPX, SRSF9, SSR1, TAGAP, TRAF3IP2, TRIB3, TRIM28, U2AF1, UBTD1, UGT2B4, VDAC3, WASL, XPO1, YBX1, ZEB2, ZNF224, ZNF473

Column: 41467_2024_48953_MOESM6_ESM.xlsx-Table_S3-5-Unnamed_119
Genes (115): AGA, ANXA9, ARF6, ARHGEF12, ARIH1, ARPC1B, ATP11B, BDKRB1, BID, BRAF, CACNB2, CASP8, CASP9, CCL13, CD36, CD44, CDC34, CDC42, CDKN1A, CDKN1B, CEPT1, CERS4, CHN2, CSF3, CYP2E1, CYP3A4, DCP2, DEFB106A, DGKA, DGKE, DNAI2, DNER, EIF3A, ERC1, F13A1, F2, FABP4, FGD1, FYB1, GAD1, GALNT13, GBF1, GLRA2, GNAI1, GNAI3, GNGT1, GRK4, GTF2B, HEY1, HEY2, HNRNPA1, HS3ST6, IFNA4, IKBKB, IL12RB2, IL25, IL2RA, IRAK1, ITGB2, KYAT3, MAP4K4, MAPK1, MAPK8, MC2R, NDUFA1, NRAS, NUDT9, NUP42, OR2T7, OR9A4, PAK3, PDE6A, PLCB3, POLE4, POLR2F, POLR2L, PPARG, PPP2CA, PPP2R2B, PSMA3, PSMB7, PSMB8, PTEN, PTGER2, PTGER4, PYGL, RBL2, RGS21, RNASEL, RNMT, RPL37, RPS27A, RPS6KA3, SART1, SELPLG, SERPINB4, SFTPA1, SH3BP2, SIGIRR, SLC17A6, SPSB1, SRC, SSR2, TAF13, TIMP3, TNF, TP53INP1, TUBA1C, U2AF2, UTS2, VDAC2, VTA1, ZNF223, ZNF230, ZNF331

Column: 41467_2024_48953_MOESM6_ESM.xlsx-Table_S3-5-Unnamed_120
Genes (112): ABCB11, AP1S2, AP2B1, AP3S2, ARCN1, ARHGDIA, ATP11A, B9D2, CASP12, CAT, CBL, CCL2, CDKN1A, CDKN1C, CERS5, CHRNE, CIITA, CLDN23, COP1, CSF2, CTSH, CXCR5, CXCR6, CYP4F22, CYSLTR2, DAB2, DDIT3, DGKD, DLST, DNAJC5G, DNER, ELP6, ENPP7, EP300, ERRFI1, FOXO3, GALNT12, GBE1, GCNT1, GNAI1, GNAI2, GNG13, GRK4, GRK6, GTF2E1, H2AZ1, H2BC5, HEBP1, HEY1, HRAS, IFNA5, IFNA6, IL12RB1, ITCH, ITGAM, ITGB2, KERA, KLRG1, LBP, LIN37, MAP2K2, MAPK6, MED24, MT-ND4L, NEDD9, NR1I2, NUP188, NUP37, OPHN1, OR2T6, OR9A2, PAK6, PDCD6IP, PF4, PHLPP1, PLA2R1, PLCB1, PLCB4, PLCZ1, POLR2G, PRKAG3, PRKX, PRMT1, PROS1, PSMA1, PSMA2, PSMB5, PSMB8, PTAFR, RAP1A, RAP1B, ROBO2, RPL35A, RPS6KA2, RPS6KA3, S1PR4, SEC11A, SERPINB2, SIN3A, SLC17A7, SRSF1, TAF9, TBP, TEAD1, TGFB1, TRA2A, TUBA1B, UGT2B7, VDAC1, YBX3, ZAP70, ZNF222

Column: 41467_2024_48953_MOESM6_ESM.xlsx-Table_S3-5-Unnamed_121
Genes (109): ACADVL, ADORA1, AHCY, ALDH5A1, AP1G1, ATP5PD, ATP6V0D2, C1QC, CASP9, CCL13, CDKN1B, CERS6, CHN1, CHRM3, CLDN22, COX6B1, CPA3, CTNNB1, CXCL10, CXCR2, CXCR4, CXCR5, CYP7A1, CYSLTR1, DDB2, DEFB110, DPAGT1, EP300, ERBB3, F2R, FABP6, FGD2, GCNT1, GLRA3, GNAI1, GNAI2, GNG12, GPR37, GRK5, GRK6, GUSB, H2AC14, HLA-DQA2, HS3ST4, ICA1, IFNA5, IFNA8, IFNG, IGBP1, IMPDH1, ITGA2B, ITGAL, JAK3, KYAT1, LCK, LMNA, LTB, MAD2L1, MAN1A2, MAP2K5, MAP3K3, MAPK1, MAPK3, MAPK4, MAPK9, MED23, MPL, MYO18A, NDUFA13, NDUFA9, NOS2, NUP160, NUP58, OCRL, OR13C2, OR14A16, PELI3, PENK, PLCB2, PLIN2, POLR2H, PPP2CB, PPP2R2A, PRIM2, PSMA3, PSMA6, PSMB5, PTGER2, PUF60, PYGM, RHOT1, RICTOR, RIPK2, RNF138, RPL23A, SFSWAP, SH3BP5, SLC17A8, SLC25A6, SLC9A3, SMAD7, SRC, SRP54, TEAD2, TPD52L1, U2AF1, XIAP, ZNF221, ZNF350

Column: 41467_2024_48953_MOESM6_ESM.xlsx-Table_S3-5-Unnamed_122
Genes (102): ACKR3, AKR1B1, BCL2L11, BDH1, CACNB3, CAMK2A, CASP7, CCKAR, CCND3, CDK1, CDKN1A, CEBPE, CHP2, CHRM4, CHRNG, CLDN23, CLU, CNDP2, COP1, COX6B2, CRLS1, CUX1, CXCR1, CXCR2, CYP3A5, DGKB, FABP4, FGD3, FKBP14, GAK, GALNT15, GCNT3, GNA14, GNAI1, GNAI3, GRK5, GSTP1, GTF2E2, H2AX, H2BC17, HLA-DQA1, HS3ST5, IFNA7, IFNA8, IFNB1, IKBKG, JAK2, KCNQ1, KISS1R, KRAS, MAN1A1, MAP2K1, MAP2K2, MAP3K4, MAPK8, NCK1, NDUFA8, NEDD4, NUP107, OR13C4, OR51T1, PCNA, PCYT2, PIAS4, PLCB3, POLR1A, POLR2I, PPARA, PPP2CA, PRIM1, PRKAG1, PSMA8, PSMB5, PSMB6, PTGS1, PTGS2, RAC1, RAC3, RAP1A, RASGEF1A, RBM5, RIPK1, RPL36, RRM2, S1PR3, SEC22B, SLC17A5, SLC25A5, SLC9A4, SMAD6, SRP68, SRSF2, STAT1, SYN3, TEAD3, TRA2B, TRIB3, TRPC1, TUBA1A, UGT2B28, YWHAQ, ZNF471

Column: 41467_2024_48953_MOESM6_ESM.xlsx-Table_S3-5-Unnamed_123
Genes (101): ANAPC4, ARPC5, ATP5F1E, BCAR1, BDKRB2, C1QB, CACNB4, CAD, CCND2, CD40LG, CHP1, CHRM1, CLDN20, CLDN22, CXCR1, CXCR4, DDIT4, DGKA, DYNC1H1, EEA1, ETNK2, FBXW7, FGFR1OP2, FOXO1, G6PC1, GALNT14, GCNT4, GLI2, GNA15, GNAI1, GNAI2, GNLY, GRK7, GSTP1, GYS1, HERPUD1, HEXA, HGS, HS2ST1, HS3ST2, HSPA13, IFNA2, IFNA7, IYD, JAK1, KCNQ2, MAP2K3, MAPK1, MAPK7, MC4R, MGMT, NCK2, NDUFA7, NPBWR1, NPS, NR1I3, NUP160, OR13C3, OR2T5, PAK2, PDGFRB, PHOSPHO1, PLCG1, POLR1B, POLR2A, POLR2J, PPARD, PPP2R2A, PSMA1, PSMB3, PSMB6, PTEN, RAC1, RANBP2, RAP1B, RGS21, RNASEH2C, RNF125, RNF126, RPLP0, RPS27A, RRAS, S1PR5, SLC38A1, SLC9A5, SMPD2, SNRPB2, SPCS3, SRPRA, SYN2, TAF11, TEAD4, TJP1, UBA52, UBL3, UBXN6, UQCRHL, UROS, YWHAH, YWHAQ, ZNF460

Column: 41467_2024_48953_MOESM6_ESM.xlsx-Table_S3-5-Unnamed_124
Genes (101): AGPS, AKAP12, AP2A1, AP2A2, ATP2B3, BANF1, BDKRB1, CAMK2B, CASP3, CCND1, CCR9, CD38, CDH1, CHRM2, CHRNA10, COX5A, CXCL11, CXCR3, CXCR4, CYP3A7, EFTUD2, ELOVL1, ERCC8, FGD4, GCK, GHSR, GLI1, GNA11, GNA15, GNAI3, GOSR2, GOT2, GPD1, GPR55, GRK2, GYS2, H2BC15, HBEGF, HLA-DMB, HLA-DPB1, HMG20B, HRAS, IFNA1, IFNA2, IMPDH2, ITGB2, JAK2, KCNQ3, LAMP2, MAP2K1, MAP3K7, MAPK6, MBD2, MBTPS1, MC4R, MED26, MED27, MEF2A, MME, MPI, NDUFA6, NDUFAB1, OR13C5, PDE4B, PDGFRA, PIK3AP1, PLCB1, PNPLA3, POLR2B, POLR2K, PROS1, PSMA5, PSMB3, PSMB4, PSMB7, PSMF1, PTAFR, PTGS1, PTGS2, PTK2B, RAC1, RAC2, RGS20, RHOT2, RNASEH2B, RPLP2, SERPINB1, SLC39A1, SLC9A6, SOS1, SPCS2, SRSF10, SSH3, STAT1, SYN1, TAF9, TIA1, TRAF6, UBA52, UQCRFS1, ZNF43

Column: 41467_2024_48953_MOESM6_ESM.xlsx-Table_S3-5-Unnamed_125
Genes (104): ADSL, AKAP10, AP2A1, ATP2B2, BSCL2, C1QA, CARD11, CASP3, CCR8, CD44, CHMP2B, CHP2, CITED1, CLDN20, CLDN23, CLIP1, CLU, COXFA4L2, CPA1, CSK, CTNNA1, CTNNB1, CXCR3, CXXC1, DEGS2, DNAJC5, DRD1, ELOVL2, ENC1, ENPP1, FADD, FLNA, GALNT16, GAPDHS, GCNT7, GPR68, HGD, HGF, HNF4G, IFNA1, IFNA4, IFNGR1, IKBKB, IKBKE, IKBKG, IL12RB2, IMPA2, INSL3, ITGAV, ITGB1, KCNQ4, LPCAT4, MAPK3, MAPK9, MBTPS2, MC4R, MED25, MED29, MEF2C, MET, NDUFA10, NDUFA5, NPBWR2, NRAS, OPN3, OR2T4, OR2T8, OR5AR1, PCLO, PIK3C2B, PIK3CD, POLR1C, POLR2C, PPP2CB, PPP2R1B, PSMA6, PSMB1, PSMB4, PTGS2, PTPN1, RAC2, RAE1, RPL39, RPL7A, RPLP1, RRAS, SLC16A1, SLC9A7, SPCS1, SPOP, SRC, SRF, SSH1, STAT3, SULT1C4, TAF12, TGFB3, TRIB3, TRIM37, TRPC6, TSPO, UBE2V1, YWHAH, ZWILCH

Column: 41467_2024_48953_MOESM6_ESM.xlsx-Table_S3-5-Unnamed_126
Genes (104): AKR1C1, ATP2B1, ATP5MC3, ATP6V0D2, BCAP31, BCL2L11, C1R, CAMK4, CAPN1, CBL, CCL11, CCR7, CDKN2A, CEBPA, CFL1, CHMP3, CHRM5, COLEC12, COX4I1, COXFA4, CPT1B, CSK, CSPG5, CXCL12, CYP17A1, DCTN1, DEGS1, DMD, DRD5, EIF3J, FBXW5, FOSB, FOXA1, GABPA, GABRE, GLI3, GOT1, GPER1, GTF2H1, HADHA, HLA-DPA1, HNRNPA3, IFNA4, IFNB1, IL12RB1, JAK2, KCNQ5, KNL1, KPNA1, MAP2K2, MAP3K1, MAP3K3, MAPK1, MAPK4, MAPK7, MAPK8, MED20, MED24, MRC1, NOP16, NRAS, NUF2, NUP188, OPN5, OR2S2, OR2T7, PELI2, PIK3CD, POLR1D, POLR2D, POLR2L, PPARA, PPP2CB, PRICKLE1, PSMA7, PSMB1, PSMB4, PSMB8, RAC1, RAE1, RANBP1, RHO, RPL38, RPS6KA5, RPTOR, SEC11C, SEC23A, SLC31A1, SLC9A8, SPTAN1, SRI, SSH2, STAT1, STAT2, SULT1C3, SULT1E1, TNK2, TP53I11, TRIP12, TSHB, TUSC3, UBE2V2, YWHAE, ZNF45

Column: 41467_2024_48953_MOESM6_ESM.xlsx-Table_S3-5-Unnamed_127
Genes (98): ACLY, ANAPC5, AP4E1, ARHGEF12, ARHGEF9, CAMK2G, CASR, CCL19, CCR6, CDC42, CEBPB, CHMP2A, CHP1, CHUK, CISH, CLDN22, COLEC11, COX5B, CPT1A, CSPG4, CYP21A2, CYP2A13, DNAJC5B, EIF3K, ENPP1, FADD, FGF18, FLT4, FYN, GABRD, GCK, GNA11, GNRHR, GPNMB, GPR65, H2BC12, HMGCR, HRAS, HS3ST1, IFNA13, IFNGR2, IKBKB, INHBA, INPPL1, ITGAL, ITGB8, LAMP2, LHCGR, MAP2K1, MAPK9, MAT2B, MED17, MED22, NDUFA3, NOS3, NUCB1, NUDT21, NUP153, NUP160, OR1Q1, OR2D2, OR2T3, OR2T6, PELI1, PELI3, PGF, PHLPP1, PIK3CG, PLAUR, PLCB2, PLG, POLE, POLR1E, POLR2E, PPP1R13B, PPP2CB, PRICKLE2, PRKACB, PROS1, PSMB2, PSMB5, PTPN2, RALGAPA1, RNASE7, RNF123, RPL10A, SEC24A, SEMA4A, SHC1, SLC9A9, SMNDC1, STX4, SULT1C2, TAF10, TGFB2, TRPC7, TXNL4A, YWHAZ

Column: 41467_2024_48953_MOESM6_ESM.xlsx-Table_S3-5-Unnamed_128
Genes (98): ADRA2C, AGRN, AKR1C3, ALDH2, ANAPC7, AP2B1, ARHGEF11, ATP5MC2, AURKB, C1R, C1S, CAPN2, CCL18, CCR5, CCR9, CD58, CDKN1B, CEBPD, CHRNB3, CHUK, CKB, CLDN20, CLINT1, COX5A, CRB1, CXCL10, CXCL13, CXCL16, CYP26B1, DIAPH1, EIF3H, EP300, FBXW4, FILIP1L, FKBP1A, FOS, GALNT18, GOT1, GRB14, GSTO1, H2BC26, HLA-DMB, HNRNPA1, IL4R, INHBC, INS, ITGAV, LCLAT1, LILRA3, LPCAT3, MALT1, MAP3K2, MAPK3, MAPK8, MED16, MED21, MED23, MRC2, NAE1, NCK1, NOS3, NPY1R, NUP155, OPN4, OR51S1, PDE5A, PIAS4, PIK3CD, PIK3CG, PLCB3, POLR2F, PPARA, PPP2CB, PRKACA, PRLR, PSKH1, PSMA4, PSMB5, RAB5A, RAC1, RICTOR, RND1, RPS6KA1, SELENBP1, SEMA4B, SLC9A3, SLCO2A1, SNAP25, SPTAN1, SSRP1, STRAP, TRPC6, TSPAN17, TYRP1, UBE2E1, UBE2E2, UBE2V1, XPO1

Column: 41467_2024_48953_MOESM6_ESM.xlsx-Table_S3-5-Unnamed_129
Genes (96): ACHE, ADRA2B, ARIH2, ATP2B4, ATP5MC1, BDKRB2, BNIP3L, CASR, CCL17, CCR4, CD180, CD72, CDC25B, CDC42, CDC45, CDKN1A, CDKN1B, CHRNB2, COL6A1, CYSLTR2, DGAT2, DRAP1, EIF3I, EP300, ETNK1, FADS1, FBXW7, FGF17, FGFR4, FYN, GPR52, GTF2H2, H2BC11, HERPUD1, HRAS, IDUA, IFNA14, IKBKB, INHBB, ITGB5, KPNA1, KPNB1, LFNG, MANEA, MAP2K5, MAP4K4, MAPK3, MED13, MED26, MFN2, MTOR, NCK1, NCK2, NDUFA10, NDUFA2, NEDD9, NFKB1, NINL, NONO, NRCAM, OR2T2, OR2T5, OR4A47, PCYT1A, PDE4D, PDE6D, PHLPP1, PIK3C2A, PIK3CG, PLCB1, POLR2G, PPP1CC, PPP2R1B, PRPS2, PSMA5, PSMB6, PTGS2, RGS11, RNASE4, RPS4X, RPS6KA1, SAA1, SLC28A3, SLC9A4, STUB1, SUFU, SULT1A3, SULT1E1, SUPT5H, TRIM24, TRPC7, TSPAN16, UBE2E3, UGT2A3, VCAM1, WNT5A

Column: 41467_2024_48953_MOESM6_ESM.xlsx-Table_S3-5-Unnamed_130
Genes (94): ADRA2A, ANGPTL4, AP1G1, ATP2B3, CACNB1, CCL16, CCR3, CCR8, CD46, CD55, CD8B, CDKN1A, CDKN1B, CERS4, CHPF, CLASP1, CLDN4, CNTN6, COL6A3, CTNNA2, CTNNB1, CXCL11, CYSLTR1, DIAPH2, EIF3F, ELOVL5, ERO1A, EXOC8, F2R, F3, FOS, GABRB3, GABRQ, GALNT11, GCK, GPR50, H2BC14, HDAC2, IBTK, IFNA16, IKBKB, IL33R, INHBE, ITGB3, ITGB7, JAK2, KCNA1, LSM2, MAP2K2, MAP2K4, MAPK1, MAPK8, MAPK9, MAT2A, MED12, MED25, NCK2, NDUFA1, NDUFA11, NDUFA9, NFIA, OR14C36, OR2T1, PFAS, PIK3R2, PLCL1, POLR2H, PPM1B, PPP1R16B, PSMA2, PSMB3, PSMB6, PTEN, RAB5B, RAC2, RAC3, RAD50, RBX1, RGS10, RPL18A, RPS6KA3, SEC24A, SEC24C, SH2B1, SLC28A2, SLC9A5, SUFU, TRIM32, TSPAN15, UBE2E2, UBE4B, UGT2A2, VEZF1, ZBTB17

Column: 41467_2024_48953_MOESM6_ESM.xlsx-Table_S3-5-Unnamed_131
Genes (92): ADD1, ADORA3, ANAPC1, ARHGEF16, ARRB1, ASIP, ATP2B2, BNIP3L, CANT1, CDC25A, CDC42, CDKN1A, CERS5, CHMP5, CISH, COL6A2, COX6B1, CTNNA1, CXCR2, CYP2A13, EFCAB13, EIF3G, FGF16, FLNA, GABRB2, GABRP, GAL3ST3, GALNT10, GNB1, GTF2H3, H2BC13, H3-3A, HLX, HTT, IFNA6, IL6ST, KCNA2, KMO, KNTC1, MAP2K1, MAP4K4, MAPK8, MAPK9, MED15, MED20, MOS, MTNR1B, NDUFA8, NEDD4, NEO1, NFKB1, NFKB2, NFYB, NOTCH1, NUP153, NUP160, OR2T4, OR4X2, OR5B21, PDE6C, PF4V1, PIK3CD, PIK3IP1, PLCB3, PLCB4, PLXNC1, POLR2A, POU2AF1, PPARG, PSMA3, PSMB3, PSMB4, PTK2B, PTPN1, RAC3, RHCG, RPS6KA2, SEC24B, SLC9A6, SNCAIP, SNRPB2, SYVN1, TAC4, TAF4B, TCIRG1, TFAP2B, TGFB1, TRPC3, TSPAN14, UBE2E3, UBE2H, YWHAZ

Column: 41467_2024_48953_MOESM6_ESM.xlsx-Table_S3-5-Unnamed_132
Genes (91): ADORA1, ANAPC2, AP3S1, ATP2B1, ATP5MC3, AZIN2, C1QC, CBL, CCL5, CCR7, CD58, CDC25A, CDC25B, CERS6, CFL1, CHN1, CLASP2, CNPY3, COL6A6, CREB1, CRK, CTNNA1, CXCL12, DIAPH3, ELOVL6, EPS15L1, FBXW7, FGFR3, GABRB1, GAL3ST4, GMPR2, GNB3, GRK2, GSTP1, GTF2H4, GUCA2B, HGF, HRAS, IFNA17, IFNB1, INS, KCNA3, LARS2, LCE2B, MAP2K1, MAP3K2, MAP4K5, MAPK8, MAPKAPK5, MED14, MED22, MED31, MNAT1, MTNR1A, NDUFA7, NHERF1, NR2C2, NUP155, NUP35, OR4X1, PDGFRA, PDGFRB, PDIA3, PLIN2, PLPP3, POLR2B, POLR2I, PPM1J, PRLR, PSMB1, PSMB4, PTK2B, RAB2A, RAC1, RPS8, RYR2, SEMA4F, SERP1, SLC27A1, SLC9A1, SLC9A7, SOD1, SQSTM1, STAT1, THBS1, TRAF1, TRPC3, UBA52, UBE2E1, UGT1A6, WEE1

Column: 41467_2024_48953_MOESM6_ESM.xlsx-Table_S3-5-Unnamed_133
Genes (92): AADAC, ADRA2C, ARHGEF18, ARPC3, ATP10D, AZIN1, BIRC2, BRAF, CCL4, CCL5, CDC40, CHRNB4, COX5B, COX6B2, CTNNA3, DGKZ, EIF3D, F2R, FABP1, FBXW8, FBXW9, FGFR2, GDF15, GK, GNB2, GPC2, GUCA2A, H4C15, HLA-DMA, HLA-DPB1, IFNA5, IGF2BP2, IL4R, KCNA4, KIF23, KRAS, LIFR, MAPK3, MAPKAPK2, MED30, MGRN1, NDUFA6, NFYC, NR3C1, OR13A1, OR2T1, OR2T3, OR9A4, P2RX7, PCYT1B, PDE6B, PIAS1, PIAS3, POLR2C, POLR2J, PPP2R1B, PRIM2, PSMA1, PSMA8, PSMB2, PSMB8, PTEN, PTPN1, PTPN6, RAC1, RAC2, RAD51, RASGRF1, RBX1, RYR3, SEC24C, SEMA4C, SEMA6D, SLC16A8, SLC9A8, STAT2, SULT4A1, SUPT5H, SVIP, TAC3, TBXAS1, TERT, THBS3, TNFRSF10D, TRA2A, TRAF6, TSG101, TXNIP, UBE2E1, UGT1A5, VPS36, ZNF41

Column: 41467_2024_48953_MOESM6_ESM.xlsx-Table_S3-5-Unnamed_134
Genes (91): ABL2, ADRA2C, AFP, APLNR, ARHGEF17, ARPC4, ATP10B, ATP5MC2, BIRC3, C1QB, CAMK2D, CBL, CCR6, CHUK, CNGB1, CREB1, CXCL13, DGAT1, DGKZ, DNAJA2, EIF3E, FAS, FCGRT, G6PC1, H4C14, HAS2, HEXA, HEY1, HLA-DPA1, HNF4A, HNRNPA3, HRAS, ICOSLG, IFNB1, IGF2BP1, ITGAM, ITGB3BP, JAM2, KCNA5, KRAS, LYZ, MALT1, MAOA, MAPK1, MAPK3, MAPK7, MDM2, MED21, MFHAS1, MME, MUC17, NAMPT, NELFA, NPY1R, OPN1MW, OR9A2, PCYT2, PDGFRA, PIAS3, PLCB4, POLR2D, PPARG, PRPF6, PRPS1, PSMB1, PSMB7, QDPR, RAC1, RAF1, RGS11, RNASEH1, RPS9, S100A2, S100B, SEC24B, SEMA4D, SH3D19, SLC9A9, SOD2, SPRY2, SPTAN1, TAF1, TFE3, TFPI2, TLE4, TNFRSF10C, TUBA4A, UBA52, UGT1A4, UGT2B11, VCAM1

Column: 41467_2024_48953_MOESM6_ESM.xlsx-Table_S3-5-Unnamed_135
Genes (85): ADRA2B, AIFM2, ARPC2, ATP10A, ATP5MC1, BLK, BPNT1, C1QA, CCL2, CCL4, CDC25A, CDC25C, CHMP6, CHRM3, CKAP5, CRH, CSK, CUL5, CYP51A1, DHTKD1, DNAJA1, EIF3B, F10, G0S2, GCLC, GNB1, GPC1, H3C15, HLA-DMB, HPSE, HRAS, HSD3B2, ITGB1, KCNA6, LMO4, MAP3K3, MAPK1, MAPKAPK3, MED10, MET, MTMR14, MUC19, NDUFA5, NFKB1, NUP42, OR2T2, OR7E24, P2RX6, PDE6A, PIAS2, PLXNA3, POLR2E, POLR2K, POU4F1, PPP2CA, PRIM1, PRPF8, PSMB2, PSMB4, PSMB7, QRFPR, RAC2, RASGRF2, RICTOR, RLN3, RYK, RYR1, SAA1, SEMA4G, SLCO2A1, STAT3, STX4, SYNJ2, TGFB3, TRAF3, TRPV1, TUBA1A, UBE2C, UBE2N, UQCRHL, UTS2, VCL, VHL, WNT1, ZNF215

Column: 41467_2024_48953_MOESM6_ESM.xlsx-Table_S3-5-Unnamed_136
Genes (84): ADRA2A, AP2A2, ARHGAP25, BLK, CAMK2A, CCL3, CD58, CDK5R1, CHRM4, COXFA4, CSF1R, CTNNA3, DAD1, DOLK, EIF3C, ELOVL3, EP300, FBXO4, FBXO5, FBXW11, FCGR1A, FGF19, GNB3, GNB5, GOLM1, GPR50, GRIK4, HAS1, HCK, HEXB, HRAS, IFNA8, IFNW1, IGF2BP3, IKBKB, JAK3, LSM7, MAL, MAP3K4, MAPK3, MAPK6, MAX, MYD88, NAMPT, NDC80, NUDT2, NUDT21, NUP37, OR2T1, P2RX5, PAH, PELI2, PLCB4, PLXNA2, POLR2F, PRLR, PTPN7, RAC2, RELA, RGS10, RICTOR, ROCK1, RPS6, SKIL, SLC16A3, SLC28A3, SLC9A1, SMS, SRC, SRSF11, SYNJ1, TAC1, THBS2, TLE3, TNFRSF10B, TPM2, TPR, TUBGCP6, TYROBP, UGT1A1, UGT1A3, ZMYND8, ZNF214, ZNF227

Column: 41467_2024_48953_MOESM6_ESM.xlsx-Table_S3-5-Unnamed_137
Genes (82): ACKR3, ADGRG1, AGXT2, AIFM1, AP2A1, BAK1, BCL2L1, CAMK2B, CCL3, CCR5, CERS1, CREB1, CSF2, CXCL12, DGKQ, EEF1A2, EIF1AX, EIF4A2, ELOVL4, EXOC5, FBXW8, FCAR, FGFR1, FYN, GNAS, GPC4, GRIK5, GRIN1, GSTO2, H2BC1, HLA-DPA1, IFNA7, IFNB1, IKBKG, KCNJ3, KIF18A, MAN1B1, MAP3K1, MAPK7, MFNG, MNAT1, NDUFA3, NFYA, NUDT5, NUP58, OR1A2, OR5W2, P2RX4, PELI1, PLXNA1, POLR2G, POLR2L, PPARD, PRKAG2, PROC, PRPF4, PSMB8, PTPN5, PXN, REST, ROCK2, SELP, SH2B3, SH3KBP1, SLC28A2, SLC9A2, SMO, SPTBN1, TAP1, TEAD1, TFPI2, TGFB2, TIAM1, TLE2, TNFRSF10A, TRIB2, TSG101, TUBGCP4, UBC, UBE2NL, UGT1A9, USP15

Column: 41467_2024_48953_MOESM6_ESM.xlsx-Table_S3-5-Unnamed_138
Genes (85): ABL1, ACTG1, APPL1, ARHGAP32, ATP2A3, BCAT2, BID, BIRC3, CANX, CCL2, CCNA2, CD44, CD70, CDC42, CERS2, CHRM1, COL5A2, CYP2F1, DACT2, DDOST, EEA1, EXOC4, FASLG, FBXO17, FGF10, GNB1, GNB2, GNB4, GPR68, GSS, GSTO1, H2BC26, HAS3, HBEGF, HCRT, HLA-DMA, HNRNPA0, IFNA2, IFNAR1, IKBKG, IL1RAP, IVL, JAK1, JAM3, KCNA7, LPCAT2, MAG, MAP3K2, MAPK4, MMUT, MTNR1B, NCALD, NDUFA2, NDUFAB1, NFIB, NFYA, NPY1R, OR4X2, OR51Q1, P2RX3, POLD4, POLR2H, PRPF3, PSMB5, RAC1, RAF1, RAMP1, RHCG, RLN3, RPS7, SEC11A, SEC11C, SH3KBP1, SLC16A7, SRSF10, TLE1, TRAF2, TUBGCP5, UBB, UBE2V1, USP16, VRK3, WAS, ZNF213, ZNF226

Column: 41467_2024_48953_MOESM6_ESM.xlsx-Table_S3-5-Unnamed_139
Genes (80): AKR1C2, ALG10, ATP2A2, BCAT1, BFSP1, BID, CCL1, CCNA1, CCR4, CERS3, CLASRP, COL5A1, COXFA4L2, DNASE1L2, DOK5, DOLPP1, EIF4A1, ELOVL7, ETS1, EXOC7, FBXW11, FGF14, FGR, GCLM, GGCX, GNAI1, GNAQ, GNB3, GPC3, GPR65, GRIK2, GRN, GUK1, HNRNPA1, IFNA1, IFNA10, IFNA6, IGF1R, IKBKE, INPPL1, LPCAT1, MAD2L1, MAPK1, MAPKAPK2, MEF2A, MTNR1A, NCK1, NDUFA1, NELFE, NFKB1, NMUR2, NOP56, OR1A1, OR6Y1, OSM, P2RX2, P4HB, PFKFB3, POLR1A, POLR2I, PPP1R16B, PSMB6, PTEN, RAMP2, RLN2, RNF138, RPS6, SAA1, SH2B2, SLC27A1, SLC39A7, SRGAP3, THBS4, TRAF6, TRIM21, UBE2F, UGT1A8, ZBTB18, ZNF212, ZNF468

Column: 41467_2024_48953_MOESM6_ESM.xlsx-Table_S3-5-Unnamed_140
Genes (80): ACTC1, ADAM10, ARRB2, BCAT1, CALCRL, CAMKK1, CERS1, CHAT, CHERP, CHMP1B, CHRM2, CLCA2, CTNNAL1, CTNNBIP1, DDIT3, DEFB129, DGKQ, DMD, DNAL4, ECM1, EGFR, EIF4A3, EXOC6, FGFR4, GNB5, GPC6, GRIA2, GRIK3, HADHB, HDAC1, HLA-DMA, HLA-DMB, IFI6, IFNAR2, JAK1, KIF2B, KIF4B, LAD1, LEFTY2, LIFR, LTB4R2, MAP4K4, MFN1, MYD88, NCK2, NELFB, NHP2, NMUR1, OR4X1, P2RX1, PLCB3, POLE, POLR1B, POLR2J, PPARG, PPP1CB, PRLHR, PSMB3, RASGRP3, RELA, RPLP0, RPSA, SEC61A2, SLC16A1, SLC16A8, SLC1A1, SMPD4, SNRNP200, SRGAP2, STT3A, TIAM2, TMEM259, TSC2, UBE2V2, UGT1A7, UGT2B17, VTN, ZBTB16, ZNF347, ZNF454

Column: 41467_2024_48953_MOESM6_ESM.xlsx-Table_S3-5-Unnamed_141
Genes (75): AGT, AKR1C1, APLNR, ARHGAP5, ASMT, ATP6V1H, BLM, CAMK2D, CCL19, CDKN1B, CERS2, CLCA1, COX6B1, CXCL12, CXCL16, EDAR, EXOC1, FGF13, GDI1, GNAI1, GNAI2, GNAZ, GNB2, GNB4, GPC5, GRIK1, GRN, HTR1F, IFNA14, IFNA4, IKBKG, IL7R, JAK2, KIF2A, LEFTY1, MAD2L2, MAPK4, MAPKAPK3, MCEE, MDM2, MFNG, MNAT1, MYLK2, NFIC, NPSR1, NUP160, OR2C1, PLB1, PLCB4, POLR2A, POLR2K, RAB2A, RPLP2, SCN8A, SEMA7A, SH3GL1, SLC1A2, SLC39A6, ST6GALNAC4, STUB1, TAP2, TFDP1, TGFB1, TIAM2, TNF, TSC1, TSPAN13, TUBA1C, TUBA4A, UBA52, VDAC3, WNT5A, WT1, ZNF211, ZNF589
